Gene lists read by software from the paper's tables and supplementary files (Rummagene). Names were converted to human gene symbols, whatever the organism studied; row order is not kept.

Genes (94): ATP5F1A, RPL11, S100A7, RPS3, HSPD1, GAPDH, KPRP, CASP14, TBC1D26, KRT9, XRCC5, CDSN, H4C1, EWSR1, RPS14, ALYREF, SERBP1, MAGEF1, CAPRIN1, SRP14, TXN, RPLP0, DSC1, MYH10, UPF1, PTBP1, HBA1, TAF15, MYH9, S100A9, MYL6, CALML5, HMGA1, SBSN, DDX1, TOP1, XRCC6, LRRN2, ERH, SF3B4, PHB2, AZGP1, FXR2, TSLIG3A, SERPINB12, LMNA, CAVIN2, PSMA6, YWHAZ, FAM120A, SFPQ, EIF4G1, MOV10, DCD, TFAM, CAVIN1, RPS13, UBAP2L, S100A8, CRY2, RPS25, DNMT1, SSBP1, PRSS3, LDHA, RPL31, RPLP2, FABP5, HMGB3, STAC, ART4, HNRNPK, HSPA5, TRIM21, PIP, TMEM245, NONO, DHX9, DSP, SNRPC, RAN, FUS, RPL7, HNRNPA1, DSG1, ARG1, BANF1, G3BP2, HNRNPA2B1, RPS19, KRT80, JUP, KRT1, RBM14
Column: CAC2-45-1676-s002.xlsx-Supplementary_Table_S5-Unnamed_3

Paper: PMC12728482
